Source: Rummagene, which extracts columns of genes from supplementary tables. Genes are given as human symbols even where the study used another organism, and not in the table's order.

Genes (717): ABAT, ABCA1, ABCA3, ABCB1, ABCB4, ABCB6, ABCC3, ABHD12, ABRA, ACADS, ACP2, ACP7, ACSS1, ACSS2, ACTB, ACTG1, ADAM10, ADAMTS14, ADAMTS3, ADAMTSL1, ADAR, ADCY1, ADCY5, ADCY9, ADGRG6, ADGRV1, ADPGK, AIG1, ALDH16A1, ALG1, ALG10B, ALG14, ALG2, ALPL, AMFR, ANK1, ANKDD1A, ANKIB1, ANKRD29, ANKRD44, ANKRD50, ANKZF1, ANO4, ANO7, ANO8, ANXA11, AOC1, AP1S2, AP2A2, APBA1, APOB, ARF3, ARHGAP10, ARHGAP20, ARIH1, ARL14, ARPC2, ARPC5, ARRB1, ARRDC3, ARSJ, ASCC2, ASCC3, ASMTL, ASNS, ATG14, ATG2A, ATG7, ATOH8, ATP10A, ATP5F1A, ATP5F1B, B3GALT1, B4GALT7, BAIAP3, BAMBI, BATF, BAX, BDP1, BICD1, BIN3, BIRC2, BIRC7, BMP1, BMPER, BSCL2, BTG1, BUD13, C16orf89, C1GALT1, C1QTNF4, C5, CA11, CACFD1, CACNA2D3, CACNA2D4, CACNB2, CALM1, CALM2, CAMK1, CAMK1D, CANX, CAPZB, CASD1, CASZ1, CBX4, CCDC146, CCN1, CCNDBP1, CCR7, CD164, CD207, CDA, CDC123, CDH23, CDK9, CEBPZ, CES2, CHAC1, CHMP7, CHRM1, CHRM5, CHRNA10, CIAO1, CLCN7, CNN3, CNNM2, COL11A1, COL11A2, COL15A1, COL2A1, COL5A2, COL9A1, COLEC12, CPA2, CPVL, CREB3L3, CREBRF, CRIM1, CSDE1, CSNK1D, CSPP1, CSTB, CTBS, CTNND2, CTNS, CTRL, CTSA, CWH43, CYB5A, CYCS, CYGB, CYP20A1, DARS1, DBI, DCDC1, DDOST, DENND4A, DGKZ, DHX16, DIRAS2, DLD, DLG1, DMBT1, DNAH10, DNAH6, DNAJA1, DNAJC10, DNAJC21, DNAJC3, DOK7, DPH2, DPP7, DPYS, DRGX, DTX3L, DUOX1, DUSP12, DUSP3, DVL3, EARS2, EBF3, EEF2, EFHB, EFL1, EIF2AK3, EIF2S1, EIF4A2, EIF5A, ELAVL4, EMC6, EML1, EML5, ENAH, ENDOV, ENO1, ENTPD2, EPG5, ERCC5, ERI3, ERN2, ESS2, ETF1, EXOC8, EXOSC1, FAABTP, FABP3, FADS2, FAF1, FAT4, FBLN2, FBN2, FBXL6, FBXL7, FBXO42, FBXW4, FDPS, FEZF2, FGF18, FHL2, FKBP1B, FLNA, FMO4, FREM2, FRMD5, FTH1, FUCA1, FUCA2, FURIN, FUT1, FUT7, GADD45A, GADD45G, GAL3ST1, GALK1, GALNT13, GAPDH, GAREM1, GATD1, GBA1, GCC2, GCN1, GDAP1, GDI1, GFI1B, GGCX, GIMAP7, GINS1, GLDC, GLRA2, GLRA3, GLUL, GLYATL2, GM2A, GNAI1, GNAO1, GNPAT, GOT1, GOT2, GPATCH4, GPATCH8, GPC6, GPD1, GPHA2, GPI, GPR101, GPR161, GPR19, GPR4, GPX4, GRIA1, GRID2IP, GRIK1, GRINA, GRM8, GSTA3, GSTCD, GSTM3, GTPBP1, GUCY1B1, H2AZ2, HADHA, HAUS6, HCRTR1, HDAC6, HDHD5, HECA, HEPHL1, HERC4, HERPUD2, HES1, HEXA, HGSNAT, HLF, HM13, HMCN1, HMGCS1, HNF4A, HOXA7, HOXB4, HPGDS, HSD17B10, HSD17B14, HSP90AA1, HSPA13, HSPA8, HSPG2, HTR4, HYAL1, HYOU1, IDH3B, IFT74, INF2, INHBB, INSR, INTS1, IP6K1, IPO4, IRF1, IRF2BPL, IRF4, ITFG1, ITGA4, ITGB6, ITIH3, ITSN1, JMJD6, KARS1, KCNA1, KCNA2, KCNAB2, KCNC1, KCNH1, KCNH7, KCNIP4, KCNJ5, KCNK12, KCTD1, KEAP1, KIF13A, KIF15, KIFAP3, KIRREL1, KLF2, KLHL28, KLHL6, LAMA1, LAMC1, LAS1L, LGALS13, LGMN, LIAT1, LMBRD1, LMBRD2, LMF2, LMLN, LMNA, LOXL4, LPGAT1, LRP1B, LRP2, LRP4, LRPAP1, M6PR, MAN2A1, MAN2B1, MAP1LC3A, MAP3K8, MAP3K9, MAPK14, MATN2, MCM5, MDH1, MED15, MEN1, MEP1A, MFSD1, MID1IP1, MKNK1, MLXIP, MON2, MPEG1, MPND, MPPED2, MPST, MRC1, MSH5, MTCL1, MTNR1A, MTX2, MVD, MVP, MYD88, MYH6, MYL1, MYLIP, MYO3A, MYO6, MYRF, NAALAD2, NADSYN1, NAGA, NAGLU, NARS1, NAV2, NBR1, NCAM1, NCAM2, NDUFB8, NDUFS5, NECAP1, NEDD8, NEK5, NEO1, NEURL1, NFKBIA, NFKBIE, NLRP5, NNT, NOP14, NOTCH2, NOTCH3, NPC1, NPEPL1, NPHS1, NPR1, NPSR1, NR1I3, NRCAM, NRG2, NSF, NT5C2, NT5DC1, NT5E, NUAK1, NUDT22, NUMA1, NXN, OGFR, OLFM2, OPN1SW, OSBPL1A, OSTM1, OTUB1, P3H2, PABPN1, PAICS, PALLD, PAPSS1, PARK7, PARP1, PARP3, PARP4, PARPBP, PCK2, PCLO, PCNP, PCSK5, PDAP1, PDE12, PDE1C, PDE2A, PDE4D, PDE8B, PDHA2, PDHB, PDIA5, PDIA6, PDXDC1, PGAM2, PGBD1, PGD, PGK1, PHKA2, PIEZO1, PIF1, PIGB, PIGM, PIGN, PIK3C2A, PINK1, PKM, PLA2G12A, PLA2G4A, PLBD1, PLBD2, PLCB4, PLEKHG7, PLIN2, PLOD1, PLPP2, PLSCR1, PM20D2, PNLIPRP1, PNPLA2, PNPLA7, POLR3A, POMT2, POPDC1, POU3F2, PPA1, PPIP5K2, PPM1D, PPP1R15B, PPP1R27, PPP2R1A, PPP3R1, PPT1, PRDX5, PRELID3B, PRICKLE2, PRKACA, PRKAR1A, PRKAR2A, PRKG1, PRPF38B, PRSS16, PSAP, PTER, PTGR3, PTPN7, PYCR1, PYGM, QPCT, R3HDM4, RAB2A, RAB3GAP2, RALGPS2, RASA3, RASGRF1, RB1CC1, RD3, REC8, RECQL4, RELA, RERG, RETREG3, RFT1, RGN, RHPN2, RIGI, RILPL1, RIMS2, RMDN1, RMI2, RNF103, RNF113A, RNF121, RNF17, RNF31, RPP40, RPS12, RPSA, RRAD, RRM2, RXFP1, RXRA, RYR2, SARAF, SBK1, SCN2A, SCOC, SCPEP1, SCYL1, SDHC, SDHD, SDK1, SEC61A2, SEMA5A, SEMA5B, SERPINB6, SESN1, SFRP2, SGK3, SH3BP5L, SIGIRR, SIL1, SKOR2, SLC12A2, SLC15A4, SLC16A10, SLC16A14, SLC16A5, SLC16A7, SLC17A5, SLC18B1, SLC22A4, SLC25A11, SLC25A17, SLC25A26, SLC29A3, SLC30A7, SLC31A1, SLC34A2, SLC35F5, SLC35F6, SLC38A9, SLC39A9, SLC66A1, SLC7A2, SLC7A6, SLC7A8, SLC8A3, SLK, SMG1, SMG8, SNTG1, SNX4, SNX5, SOAT1, SOCS2, SORT1, SOX2, SPON1, SRD5A3, SRM, SRP14, SRPX2, SRSF1, STAU2, STIMATE, STK38L, STT3A, STUM, SUCLA2, SUCO, SULT1B1, SUMF1, SYN2, SYNE1, SYNPO2, SYT11, SYT16, SYT7, SYVN1, TAGLN, TAGLN2, TATDN1, TBC1D15, TBCC, TBL2, TEX264, TGFBRAP1, THUMPD3, TIGD4, TIGD6, TLL1, TLR2, TLR3, TM7SF3, TM9SF2, TMED9, TMEM134, TMEM145, TMEM184C, TMEM214, TMEM33, TMEM87A, TMOD1, TNKS, TNR, TNS1, TNS2, TP53INP1, TPCN1, TPCN2, TPI1, TPM1, TPPP2, TPRA1, TRAM1, TRAPPC1, TRAPPC5, TREX2, TRHR, TRIB2, TRIM2, TRIM3, TRNT1, TRPC3, TRPC5, TRPC6, TSHZ2, TSPAN18, TTC3, TTN, TUBA3C, TVP23C, TYMS, UBE2J1, UBE2M, UCK2, UGP2, USP15, USP40, VAPA, VARS1, VCP, VWDE, WNT5A, WNT6, XBP1, XDH, XRN1, YPEL2, YWHAZ, ZCCHC2, ZDHHC17, ZFP36L1, ZNF343, ZNF366, ZNF593, ZNF598, ZNF704, ZNF71, ZNFX1, ZUP1
Column: 12864_2018_4909_MOESM2_ESM.xlsx-DE_genes_and_human_homologs-Gene_Symbol
Caption: of DE ion channel associated genes showed reduced expression in aged animals (Additional file **4**)  Excel file listing all ion channel genes identified in Blast2GO. (XLSX 175 kb)

Paper: PMC6042401
